Paper: PMC5626020
Source: Rummagene, which extracts columns of genes from supplementary tables. Genes are given as human symbols even where the study used another organism, and not in the table's order.

Column: v1.xml-Table_1-Gene
Genes (102): ABCC9, ACTC1, ACTN2, AGL, ALPK3, ANKRD1, BAG3, BRAF, CACNA1C, CALR3, CAV3, CAVIN4, CHRM2, CPT2, CRYAB, CSRP3, CTF1, CTNNA3, DES, DMD, DNAJC19, DOLK, DSC2, DSG2, DTNA, EMD, EYA4, FHL1, FHL2, FKRP, FKTN, FLNC, FOXD4, GAA, GATA4, GATA5, GATAD1, GLA, HCN4, HFE, HOPX, HRAS, ILK, JPH2, KCNQ1, KRAS, LAMA2, LAMA4, LAMP2, LDB3, LRRC10, MAP2K1, MAP2K2, MIB1, MYBPC3, MYH6, MYL2, MYL3, MYLK2, MYOM1, MYOZ2, MYPN, NEBL, NEXN, NFKB1, NPPA, NRAS, PDLIM3, PKP2, PLEC, PLEKHM2, PLN, PRDM16, PRKAG2, PSEN1, PSEN2, PTPN11, RAF1, RIT1, RYR2, SDHA, SGCA, SGCB, SGCD, SGCG, SLC22A5, SOD2, SOS1, SYNM, TBX20, TCAP, TGFB3, TMEM43, TNNC1, TNNI3, TNNI3K, TPM1, TRDN, TTR, TXNRD2, VCL, ZBTB17
